Paper: PMC8975834
Gene lists read by software from the paper's tables and supplementary files (Rummagene). Names were converted to human gene symbols, whatever the organism studied; row order is not kept.

Column: 41467_2022_29381_MOESM3_ESM.xlsx-Suppl_Fig_9-Unnamed_1; 41467_2022_29381_MOESM3_ESM.xlsx-Suppl_Fig_9-Unnamed_5; 41467_2022_29381_MOESM3_ESM.xlsx-Suppl_Fig_9-Unnamed_9
Genes (7): GAPDH IFI6 IFIT3 IRF7 OAS1 ROCK1 ROCK2
